Paper: PMC9729304 (part 21 of 25)
Gene lists read by software from the paper's tables and supplementary files (Rummagene). Names were converted to human gene symbols, whatever the organism studied; row order is not kept.

Column: 41467_2022_35043_MOESM8_ESM.xlsx-ACI_TGFBRi_cluster0-gene
Caption: cell expressing G2/M cell cycle phase markers (G2/Mhigh) or progenitor-like cells expressing alveolar markers (Elf**5**)  Supplementary Dataset 5
Genes (1429): ABCA1, ABCB4, ABHD14B, ABHD2, ACAA2, ACACB, ACADL, ACADS, ACLY, ACP5, ACRBP, ACSL1, ACSM3, ACTA1, ACTA2, ACTN1, ACVR1, ACVR2A, ADAMTS1, ADAMTS3, ADAMTS4, ADAMTS5, ADAMTS9, ADD3, ADGRA3, ADGRG1, ADGRL2, ADSS2, AEBP1, AGPAT4, AGTRAP, AHDC1, AHNAK, AIMP1, AKR1B1, AKR7A2, ALCAM, ALDH2, ALDH7A1, ALDOC, ALKBH5, ALPL, AMD1, AMOTL1, ANGPTL4, ANKH, ANKRD11, ANKRD13C, ANKRD50, ANO3, ANTXR1, ANXA1, ANXA2, ANXA4, ANXA5, ANXA7, AP1S1, AP3S2, APEX1, APH1A, APH1B, APLP2, APOE, APP, AQP5, AR, AREG, ARF3, ARF5, ARFGAP3, ARG1, ARG2, ARHGAP20, ARHGAP21, ARHGAP8, ARID5A, ARIH1, ARL13B, ARL5B, ARL6IP5, ARPC1A, ARPC1B, ARPC4, ARPC5L, ARRDC4, ASAP1, ASH1L, ASXL1, ATAD2, ATF3, ATF4, ATP1A1, ATP1A2, ATP1B3, ATP2A2, ATP2B1, ATP2B4, ATP2C2, ATP5MC2, ATP6V0C, ATP6V1B1, ATP6V1B2, ATP6V1F, ATXN1, ATXN10, AVPI1, AXL, AZIN1, B2M, B3GNT2, B4GALT5, BAG3, BAIAP2, BAIAP2L1, BARX2, BASP1, BAX, BAZ2B, BBX, BCHE, BCKDHA, BCKDHB, BCL10, BCL2L11, BCL6, BGN, BHLHE40, BIRC2, BIRC3, BIRC6, BLOC1S1, BLOC1S6, BLTP3B, BLVRB, BOC, BOD1L1, BOLA2, BPTF, BRD1, BRK1, BRMS1, BSG, BSPRY, BST2, BTAF1, BTG3, BTN1A1, BZW1, C1QBP, C1R, C1S, CABCOCO1, CACNA1C, CACNA2D1, CADPS2, CALD1, CAMK2N1, CAMK4, CAMSAP2, CAPG, CARHSP1, CAVIN1, CBLC, CCDC107, CCDC50, CCDC88A, CCDC88C, CCL2, CCL7, CCN1, CCN2, CCND1, CCPG1, CCT7, CD14, CD164, CD164L2, CD200, CD24, CD302, CD320, CD59, CD63, CD82, CDC37, CDC50B, CDCP1, CDK17, CDK2AP2, CDKN1A, CDKN1B, CDKN1C, CDO1, CDR2, CDV3, CEBPB, CEBPD, CEMIP2, CFAP298, CFI, CFL1, CGN, CGNL1, CHAC1, CHD1, CHD4, CHD7, CHKA, CHMP2A, CHMP4C, CHST1, CHURC1, CIAO2A, CIB1, CIRBP, CISD1, CITED1, CKB, CKS1B, CLCA1, CLCN3, CLDN3, CLDN4, CLDN7, CLDND1, CLIC1, CLSTN1, CLTA, CLU, CMPK1, CMTM7, CMTM8, CNN1, CNN3, CNOT4, CNPY2, COA3, COL14A1, COL16A1, COL17A1, COL18A1, COL2A1, COL4A1, COL4A2, COL4A4, COL4A5, COL5A2, COL9A1, COL9A2, COMT, COPB1, COPE, COPZ1, COQ10B, COX5A, COX6B1, CP, CPNE8, CPT1A, CRABP2, CRB3, CREB3L4, CREB5, CREBBP, CRELD1, CREM, CRIM1, CRISPLD2, CRYAB, CSF3, CSN1S1, CSN3, CSNK1A1, CSRNP1, CST3, CST6, CTDSPL, CTDSPL2, CTIF, CTNNAL1, CTNND2, CTSA, CTSB, CTSC, CTSH, CTSL, CTSZ, CUL3, CXCL1, CXCL12, CXCL2, CXXC5, CYB561, CYB5A, CYP51A1, DAAM1, DAB2, DACH1, DAD1, DCLK1, DCTN3, DDIT3, DDIT4, DDOST, DDT, DDX3X, DECR1, DEK, DENND2C, DEPTOR, DERA, DGKI, DHRS3, DHRS4, DHRS7, DHX36, DIPK2A, DKK3, DLK2, DLL1, DMD, DNAJB1, DNASE2, DNPEP, DNPH1, DOCK7, DPEP1, DPM2, DPYSL3, DSC3, DSP, DST, DUOX1, DUOXA1, DUSP1, DUSP22, DUSP6, DUSP7, DUSP8, DYNLT1, DZIP1, ECE1, ECHDC1, ECI1, EDNRA, EDRF1, EEF1D, EEF1G, EEF2, EFNA1, EFNB1, EFR3A, EGFL6, EGFL8, EGFR, EGR1, EGR2, EHBP1, EHD4, EHF, EIF1, EIF2AK2, EIF2S2, EIF2S3, EIF3C, EIF3D, EIF3F, EIF3G, EIF3H, EIF3K, EIF3L, EIF3M, EIF4A1, EIF4B, EIF4E, EIF4G2, EIF4G3, ELF1, ELF2, ELF3, ELF5, EMP1, EMP2, ENAH, ENC1, ENG, ENPP3, EPAS1, EPB41L2, EPC2, EPCAM, EPHA2, EPHX1, EPRS1, EPS15, EPS8, ERBB3, ERBIN, ERLEC1, ERRFI1, ESD, ESRP1, ETF1, ETFB, ETS1, ETV5, EVA1B, EVPL, EXOSC5, EXT1, EZR, F3, FABP5, FADS1, FAM110A, FAM13C, FAM177A1, FAM184A, FAM20C, FAM241B, FAM32A, FASN, FAT1, FBLIM1, FBLN2, FBN1, FBXO11, FBXO6, FDPS, FEM1B, FERMT1, FERMT2, FGF1, FGFR1, FGFR2, FGFRL1, FHL3, FHOD3, FJX1, FKBP1A, FKBP4, FKBP9, FLNA, FLNB, FLOT1, FLT1, FMOD, FNBP1L, FNBP4, FOS, FOSB, FOSL1, FOXN3, FOXO1, FOXP1, FRK, FRMD4B, FRMD6, FRMD8, FRYL, FST, FSTL1, FUCA1, FURIN, FXYD5, FYN, FYRD1, G0S2, GABARAP, GADD45A, GADD45B, GALNT7, GAPDH, GARIN4, GAS1, GAS6, GASK1B, GATD3, GCC2, GCNT2, GDF15, GDI2, GEM, GFUS, GGH, GGNBP2, GHR, GIPC1, GJA1, GJB2, GKAP1, GLOD4, GLRX3, GLS, GNAI2, GNB2, GNL3, GOLGB1, GOLIM4, GOLM2, GP2, GPC4, GPCPD1, GPM6B, GPSM2, GPX4, GSTA4, GSTP1, H1-4, H3-3A, H3-5, H4C2, HAS2, HBEGF, HDAC4, HDDC3, HDGFL3, HECA, HEPACAM2, HERPUD1, HES1, HEXIM1, HGF, HID1, HIF1A, HIGD2A, HINT2, HK1, HK2, HMGN2, HMGN3, HMOX1, HNRNPA2B1, HNRNPD, HNRNPDL, HNRNPF, HNRNPH1, HNRNPL, HNRNPU, HNRNPUL2, HOMER2, HOOK1, HOPX, HS6ST1, HSDL2, HSPA13, HSPA14, HSPA1B, HSPA2, HSPA4, HSPA9, HSPB8, HSPH1, HTRA1, HUWE1, ICA1, ICAM1, ID2, ID4, IDI1, IER5, IFITM3, IFT43, IGBP1, IGF1R, IGF2R, IGFBP2, IGFBP5, IGSF10, IL13RA1, IL17RA, IL33, IL6R, IL6ST, IMPACT, ING2, ING5, INHBB, INTS6, IQGAP1, IQGAP2, IRAG1, IRF6, IRS2, ISG20, ITGA1, ITGA6, ITGA8, ITGB1, ITGB6, ITM2B, ITPKC, ITPR1, IVD, JAG1, JAG2, JAK1, JAK2, JAM2, JAM3, JMJD1C, JMY, JUN, JUNB, JUND, KANK1, KAT6A, KCNH1, KCNIP4, KCNQ5, KCTD14, KDELR1, KDM6B, KIDINS220, KIRREL1, KIT, KITLG, KLC3, KLF10, KLF13, KLF6, KLF7, KLF9, KLHL29, KMT2A, KMT2E, KPNA1, KRT14, KRT17, KRT18, KRT19, KRT23, KRT5, KRT7, KRT8, KRTCAP2, KSR1, LAD1, LAGE3, LALBA, LAMA1, LAMB1, LAMB3, LAMC1, LAMC2, LAMP2, LAMTOR1, LAMTOR4, LAMTOR5, LBP, LCMT1, LDHA, LEFTY1, LGALS1, LGALS3, LGALS7, LGMN, LHFPL6, LIFR, LIMA1, LMNA, LMO1, LMO4, LMO7, LMOD1, LONRF3, LPAR1, LPIN2, LPL, LRBA, LRP1, LRP6, LRRC8C, LRRC8D, LRRFIP1, LSR, LTBP4, LUZP1, LYSMD3, MACF1, MAFF, MAGI1, MAGI3, MAGOH, MAL2, MALT1, MAN1A1, MAN2A1, MANF, MAP1B, MAP1LC3A, MAP3K2, MAP3K20, MAP4K3, MAP4K4, MAP7D1, MAPK13, MAPK14, MAPKAPK2, MAPRE1, MARCKS, MARVELD3, MAT2A, MATR3, MBP, MCTP2, MDK, MDM2, MEA1, MED10, MED13L, MEF2A, MEF2C, MERTK, METTL9, MFSD6, MGST1, MGST2, MGST3, MIA, MICOS10, MIDEAS, MIEN1, MIER1, MLLT6, MLPH, MME, MMP2, MPC1, MPC2, MPDU1, MPRIP, MPST, MPZL2, MRPL14, MRPL15, MRPL17, MRPL27, MRPL32, MRPL34, MRPL54, MRPL58, MRPS12, MRPS14, MRPS18A, MRPS18B, MRPS24, MRPS33, MSMO1, MSRB1, MSRB2, MSRB3, MT-CO1, MT-CO3, MT1M, MT2A, MTCL1, MTFR2, MTHFD2, MUC15, MUSTN1, MVB12A, MYB, MYC, MYCBP2, MYD88, MYG1, MYH11, MYL12A, MYL6, MYL9, MYLK, MYO10, MYO5B, MYO5C, MYO6, MYOF, N4BP1, NABP1, NACA, NASP, NAXD, NCALD, NCOA7, NDFIP1, NDRG1, NDUFC2, NDUFS3, NDUFV2, NECAP2, NECTIN1, NECTIN2, NECTIN4, NEDD4, NEDD9, NEXN, NF1, NFAT5, NFE2L2, NFIA, NFIB, NFIL3, NFKB1, NFKBIA, NFYB, NHERF1, NHSL1, NIPA2, NIPSNAP2, NME1, NME2, NNAT, NOCT, NOLC1, NOP53, NOTCH2, NPC2, NPDC1, NPTN, NR1I4, NRDC, NRG1, NRG2, NRP1, NSD3, NT5E, NTAN1, NTRK3, NUCB2, NUCLEOLIN, NUDT2, NUP153, NXF1, OCLN, OLA1, OLAH, ORAI1, ORMDL2, OSMR, OSTC, OVOL1, OXA1L, P2RX4, P4HA1, P4HB, PABPC4, PAFAH1B1, PAICS, PALM2AKAP2, PANX1, PAPPA, PAQR5, PAQR6, PARD3, PARD6B, PARD6G, PARK7, PARM1, PAWR, PAXX, PBXIP1, PCDH7, PCDH9, PCDHGC3, PCF11, PCK2, PCLO, PCM1, PCNA, PCP4, PDCD4, PDE4B, PDGFA, PDGFC, PDIA3, PDIA6, PDK4, PDLIM3, PDLIM7, PDPN, PDZD2, PDZK1IP1, PEG3, PELI1, PELO, PERP, PFDN1, PGAM1, PGF, PGLS, PGPEP1, PGRMC2, PHACTR2, PHB1, PHIP, PHLDA1, PHLDA3, PICALM, PIGT, PIGX, PIK3R1, PJA1, PKIB, PKP1, PLA2G12A, PLA2R1, PLAAT3, PLAC8, PLAGL1, PLAU, PLCB4, PLCL2, PLEKHA4, PLEKHF1, PLET1, PLIN2, PLK2, PLK3, PLP2, PLPP1, PLPP2, PLPP3, PLSCR1, PLTP, PLXDC2, PLXNB2, PMEPA1, PMVK, PNPLA8, PNRC1, PODXL, POGLUT1, POLR1F, POLR1G, POPDC2, POR, POSTN, PPFIBP1, PPIF, PPIL4, PPL, PPM1L, PPP1CA, PPP1R12A, PPP1R14B, PPP4R2, PPP4R3A, PRAG1, PRDX2, PRDX3, PRDX4, PRDX6, PRELP, PRKAR1A, PRKCA, PRKCI, PRLR, PRNP, PROCR, PROS1, PRPF38B, PRR27, PRSS22, PRSS8, PSAP, PSIP1, PSMA4, PSMA6, PSMB10, PSMB5, PSMB9, PSMC5, PSME1, PSME2, PTBP1, PTGDS, PTGES, PTGES3, PTGES3L, PTK2B, PTMA, PTMS, PTP4A1, PTPN12, PTPRD, PTPRM, PTPRZ1, PTX3, PURB, PWWP2A, PXDC1, PXN, QSOX1, RAB10, RAB11FIP1, RAB17, RAB20, RAB21, RAB25, RAB27A, RAB32, RAB3D, RAB5IF, RAB8B, RAC1, RACK1, RANBP1, RANBP2, RASA1, RASEF, RASL10A, RASL11A, RASSF1, RBFOX2, RBM27, RBM8A, RBP1, RBPMS, RCAN1, REEP5, RELN, RER1, RERE, RFLNB, RGS2, RHEB, RHOV, RHPN2, RIPK1, RNASEH2A, RNASET2, RND1, RND3, RNF10, RNF19A, RNH1, RNPEP, ROBO2, ROCK1, ROCK2, ROGDI, ROR2, RPL10, RPL10A, RPL11, RPL12, RPL13, RPL13A, RPL14, RPL15, RPL17, RPL18, RPL18A, RPL19, RPL22L1, RPL23, RPL23A, RPL24, RPL28, RPL29, RPL31, RPL35, RPL36, RPL36A, RPL36AL, RPL39, RPL4, RPL41, RPL5, RPL6, RPLP0, RPLP1, RPN1, RPS11, RPS12, RPS15, RPS18, RPS19BP1, RPS20, RPS27L, RPS3, RPS3A, RPS5, RPS8, RPSA, RRAGA, RRBP1, RSBN1, RTN4, RTRAF, RUNX1, RYBP, S100A10, S100A11, S100A16, S100A6, S100B, SAMD4A, SASH1, SCAMP2, SCARA3, SCARB1, SCARB2, SCG5, SCNN1A, SCNN1B, SCP2, SDC2, SDF2, SDF4, SDHAF1, SEC61B, SEC63, SECISBP2L, SELENOH, SELENOS, SEMA3C, SEMA5A, SEMA6D, SERF2, SERINC2, SERINC5, SERPINB5, SERPINB9, SERPINE1, SERPINE2, SERTAD1, SERTAD2, SESN2, SF1, SFPQ, SFR1, SFRP1, SGK1, SH2D4A, SH3BGRL3, SH3GLB1, SH3YL1, SHANK2, SHROOM3, SIAH2, SIK1, SKI, SKIL, SKP1, SLC14A1, SLC16A1, SLC1A1, SLC20A1, SLC25A25, SLC25A39, SLC25A4, SLC2A1, SLC30A4, SLC34A2, SLC38A2, SLC39A14, SLC39A7, SLC3A2, SLC41A1, SLC43A2, SLC44A1, SLC45A3, SLC50A1, SLC66A2, SLC6A14, SLC6A6, SLC7A1, SLC7A11, SLC7A3, SLC7A5, SLIT3, SMAD7, SMAGP, SMAP1, SMARCA1, SMARCA2, SMARCA5, SMARCD2, SMC1A, SMCHD1, SMIM14, SMIM22, SMIM3, SMTN, SND1, SNX18, SOBP, SOCS3, SOCS5, SOD1, SOD2, SON, SORBS1, SORBS2, SORT1, SOWAHC, SPAG9, SPARC, SPCS1, SPCS2, SPDEF, SPECC1, SPEN, SPHK1, SPINT1, SPINT2, SPRED1, SPRY1, SPTBN2, SQOR, SRC, SREBF1, SRPX, SRRM2, SSPN, SSR2, SSR4, ST14, ST3GAL1, ST6GALNAC2, STAG1, STAP2, STARD10, STARD3, STAT3, STC2, STEAP4, STK40, STMN1, STOM, STON2, STRAP, STRBP, STRN3, STX16, SUCLG1, SUCO, SUGT1, SUSD6, SVIL, SYF2, SYNCRIP, SYNM, TAB2, TACC1, TACSTD2, TAF10, TAF3, TAF4B, TAFA5, TAGLN, TALDO1, TANC1, TANK, TAOK3, TAPBP, TAS1R2, TAX1BP1, TAX1BP3, TBC1D9, TC2N, TCF7L2, TEAD3, TECR, TENM2, TES, TF, TFAP2B, TFAP2C, TGFB3, TGFBR3, TGIF1, THBS1, THRA, THRSP, THSD7A, TIAM1, TIMM13, TIMM17A, TIMM23, TIMP1, TIMP2, TIMP3, TIPARP, TKT, TLE3, TLL1, TLN1, TM4SF1, TMBIM4, TMCC3, TMED10, TMED3, TMED9, TMEM147, TMEM150C, TMEM176B, TMEM179B, TMEM200C, TMEM229A, TMEM38B, TMEM47, TMEM59, TMEM63B, TMF1, TMOD3, TMPRSS2, TMSB10, TMSB4X, TNFRSF11A, TNFRSF11B, TNFRSF12A, TNFRSF1A, TNFRSF21, TNFSF10, TNRC18, TNRC6A, TNS1, TNS3, TOMM20, TOP1, TOR2A, TP53I3, TP63, TPBG, TPD52, TPM1, TPM2, TPM4, TPR, TRA2B, TRABD, TRAK1, TRAPPC6A, TRIB1, TRIB3, TRIM2, TRIOBP, TRMT6, TRPS1, TSHZ2, TSPAN1, TSPAN2, TSPAN3, TSPAN7, TSPYL2, TST, TTC28, TUBA1A, TUBA1B, TUBB2A, TUBB4B, TUBB6, TUT4, TXNIP, TXNRD1, U2AF1, UBA5, UBA52, UBAP2, UBASH3B, UBE2D3, UBE2E3, UBE2S, UBR5, UCP2, UFM1, UGDH, UGT1A1, ULK1, UNC119B, UNC5B, UQCC3, UQCR11, UQCRC2, UQCRFS1, UQCRH, USP25, USP37, USP9X, VAPA, VAT1, VAV3, VCL, VDAC1, VDAC3, VEGFA, VEZF1, VIM, VPS13C, VPS37B, VSIR, VTCN1, WASL, WDR55, WDR83OS, WEE1, WFDC2, WIPF1, WLS, WNK1, WNT4, WSB1, XBP1, XDH, YBX1, YBX3, YES1, YPEL3, YWHAE, YWHAZ, YY1, ZBTB10, ZBTB16, ZBTB20, ZBTB43, ZC3H13, ZCCHC12, ZFAND2A, ZFAND5, ZFHX3, ZFP36, ZFP36L1, ZFP36L2, ZFP91, ZFR, ZMYND11, ZWINT

Column: 41467_2022_35043_MOESM8_ESM.xlsx-ACI_TGFBRi_cluster1-gene
Caption: cell expressing G2/M cell cycle phase markers (G2/Mhigh) or progenitor-like cells expressing alveolar markers (Elf**5**)  Supplementary Dataset 5
Genes (2000): ABCF1, ABCG5, ABHD17B, ABRACL, ACAA2, ACACB, ACADL, ACIN1, ACLY, ACP3, ACP5, ACP6, ACRBP, ACSL1, ACSL3, ACSM3, ACTA1, ACTA2, ACTB, ACTG2, ACTN1, ACTN4, ACTR10, ACVR1, ACVR2A, ADAM17, ADAMTS1, ADAMTS12, ADAMTS2, ADAMTS9, ADGRA3, ADGRG1, ADGRL2, ADNP, ADSS2, AEBP1, AFAP1, AFDN, AFG3L2, AGFG1, AGPAT3, AGPAT4, AGT, AHCYL1, AHDC1, AHR, AHSA1, AJUBA, AK3, AKAP12, AKAP13, AKAP17A, AKAP8L, AKAP9, AKIRIN1, AKR1B1, ALDH2, ALDOC, ALKBH5, ALPL, AMD1, AMMECR1L, AMOTL1, AMOTL2, AMPD3, ANAPC11, ANGPT1, ANKH, ANKIB1, ANKRD11, ANKRD12, ANKRD13C, ANKRD17, ANKRD22, ANKRD50, ANO1, ANO3, ANO6, ANP32E, ANTXR1, ANXA1, ANXA11, ANXA2, ANXA8, AOC3, APC, API5, APLP2, APOE, APP, AQP5, AR, AREG, ARF3, ARG2, ARGLU1, ARHGAP20, ARHGAP21, ARHGAP35, ARHGAP42, ARHGAP5, ARHGDIA, ARHGEF12, ARHGEF2, ARID1A, ARID1B, ARID5A, ARIH1, ARL13B, ARL4A, ARL6IP5, ARL6IP6, ARPC1A, ARPC1B, ARRDC4, ASAP1, ASH1L, ASPH, ASXL1, ATAD2, ATAD2B, ATE1, ATF1, ATF4, ATF7IP, ATM, ATP11A, ATP1A1, ATP1A2, ATP1B3, ATP2A2, ATP2B4, ATP2C2, ATP5F1B, ATP5F1E, ATP5MC3, ATP5ME, ATP5MG, ATP5PD, ATP6V1B1, ATRN, ATXN1, ATXN2L, ATXN7L3B, AURKAIP1, AUTS2, AXL, AZIN1, B3GALNT1, B3GNT2, B4GALT5, BACE2, BAG1, BAG3, BAIAP2, BAIAP2L1, BAMBI, BARX2, BASP1, BAX, BAZ1A, BAZ1B, BAZ2B, BBX, BCAM, BCAP29, BCHE, BCL10, BCL2A1, BCL7C, BCOR, BDP1, BECN1, BEX3, BGN, BHLHE40, BIRC2, BIRC6, BLOC1S6, BLTP3B, BMP7, BMPR2, BNIP2, BNIP3L, BOD1L1, BOK, BOLA2, BPGM, BPTF, BRD1, BRD3, BRD4, BRI3, BRMS1, BRWD1, BSG, BTAF1, BTBD10, BTBD7, BTG2, BTG3, BTN1A1, BZW1, BZW2, C1GALT1, C1R, C1S, C2, C4B, CABCOCO1, CACNA2D1, CACYBP, CADPS2, CALD1, CALM2, CALML3, CALR, CALU, CAMK2G, CAMK2N1, CAMK4, CAMSAP1, CAMSAP2, CAP1, CAPZB, CARD14, CARHSP1, CASP8AP2, CAV1, CAV2, CAVIN1, CAVIN2, CAVIN3, CBX7, CCDC107, CCDC112, CCDC136, CCDC141, CCDC50, CCDC88A, CCDC88C, CCL2, CCN1, CCN2, CCND2, CCNG2, CCNL1, CCPG1, CCT6A, CD14, CD164, CD200, CD24, CD274, CD320, CD44, CD48, CD59, CD63, CD81, CD82, CDC14A, CDC37L1, CDC42BPA, CDC5L, CDCP1, CDH1, CDH13, CDH3, CDK11B, CDK12, CDKN1A, CDKN1B, CDKN1C, CDKN2AIP, CDR2, CEBPB, CEBPD, CEBPZ, CEMIP2, CENPL, CEP164, CEP170B, CEP85L, CFAP20, CFI, CFL1, CFL2, CGGBP1, CGN, CGNL1, CHCHD3, CHD3, CHD4, CHD6, CHD8, CHD9, CHI3L1, CHIC2, CHKA, CHMP4C, CHST1, CIAO2B, CIB2, CIBAR1, CIRBP, CITED1, CKAP4, CKB, CKS2, CLCA1, CLDN3, CLDN4, CLDN7, CLIC1, CLINT1, CLIP1, CLMN, CLSTN1, CLTA, CLTB, CLU, CMBL, CMIP, CMTM7, CMTM8, CNN1, CNN3, CNOT1, CNOT4, CNP, CNPY2, CNTRL, COBL, COL12A1, COL17A1, COL18A1, COL2A1, COL4A1, COL4A2, COL4A4, COL4A5, COL5A2, COL6A1, COL6A2, COL7A1, COL9A1, COL9A2, COMT, COPB1, COPS9, COPZ2, COTL1, COX5A, COX6A1, COX6C, COX7A2L, COX8A, COXFA4, CP, CPD, CPM, CPNE8, CPSF6, CRABP2, CRB3, CREB5, CREBBP, CREBRF, CREM, CRIM1, CRISPLD2, CROT, CRYM, CSAD, CSF3, CSN1S1, CSN3, CSNK1A1, CSNK1G2, CSPP1, CSRNP1, CSRP1, CST3, CST6, CSTB, CTBP2, CTCF, CTDSPL, CTDSPL2, CTIF, CTNNAL1, CTNND2, CTPS1, CTR9, CTSA, CTSB, CTSC, CTSH, CTSL, CTSZ, CTTNBP2NL, CUL5, CXADR, CXCL1, CXCL12, CXCL14, CXCL2, CXCL3, CXXC5, CYB561, CYB5R3, CYC1, CYP24A1, CYP51A1, CYTIP, DAAM1, DAB2, DACH1, DACT2, DACT3, DAG1, DAPK1, DBI, DBNL, DCLK1, DDIT3, DDIT4, DDT, DDX17, DDX24, DDX39B, DDX3X, DDX42, DDX5, DDX6, DECR1, DEK, DENND2B, DENND3, DEXI, DGKI, DHRS11, DHX15, DHX36, DHX9, DIP2B, DIP2C, DIPK2A, DKK3, DLK2, DLL1, DMD, DNAJA1, DNAJB1, DNAJB4, DNAJC10, DNAJC3, DNAJC8, DNM2, DNMBP, DOCK1, DOCK3, DOCK7, DOCK8, DOT1L, DPEP1, DPYSL3, DRC9, DSC2, DSC3, DSP, DST, DSTN, DTNB, DTX3L, DUOX1, DUOXA1, DUSP22, DUSP6, DUSP7, DUT, DYNC1H1, DYNC1I2, DYNLL1, DYNLRB2, DYRK2, DZIP1, DZIP1L, ECE1, ECH1, ECHDC1, ECI1, EDF1, EDNRA, EDRF1, EEF1A1, EEF1D, EEF2, EEPD1, EFNB1, EFNB2, EFR3A, EGFL8, EGFR, EGR1, EGR2, EHBP1, EHBP1L1, EHD4, EHF, EHMT1, EID1, EIF1, EIF2AK2, EIF3C, EIF4E3, EIF4ENIF1, EIF4G1, EIF4G2, EIF4G3, EIF5B, ELF1, ELF2, ELF3, ELF5, ELOB, ELOC, EML4, EMP2, ENC1, ENG, ENPP3, ENSA, ENTPD1, EP400, EPAS1, EPB41L2, EPB41L5, EPC2, EPCAM, EPHA2, EPS15, EPS8, EPS8L2, EPSTI1, ERBB3, ERBIN, ERGIC2, ERH, ESCO1, ESF1, ETHE1, ETS2, ETV1, ETV4, ETV5, EVA1C, EVI5, EXT1, F11R, F3, FABP3, FABP5, FADS1, FAM13C, FAM177A1, FAM184A, FAM204A, FAM20C, FAM219B, FAM32A, FAM89A, FASN, FAT1, FAU, FBLIM1, FBLN2, FBN1, FBXL22, FBXO11, FBXO32, FBXW2, FBXW7, FDPS, FEM1B, FEM1C, FERMT1, FERMT2, FEZ1, FGF1, FGFR1, FGFR2, FGFRL1, FHDC1, FHIP2A, FHL3, FHOD3, FILIP1L, FIS1, FKBP1A, FKBP4, FKBP9, FLNA, FLNB, FLT1, FMOD, FMR1, FNBP4, FNDC1, FNDC5, FOS, FOSB, FOXN3, FOXO1, FOXP1, FRK, FRMD6, FRMD8, FRYL, FST, FSTL1, FTH1, FUBP1, FURIN, FUT8, FXYD3, FXYD5, FZD1, G0S2, G3BP2, GABARAP, GABARAPL1, GABARAPL2, GABBR1, GADD45A, GADD45G, GALNT3, GALNT7, GAPDH, GARIN4, GAS1, GAS6, GASK1B, GATA3, GATAD2B, GCC2, GCH1, GDA, GDF15, GEM, GFRA3, GGCT, GGTA1, GJA1, GJB1, GJB2, GK, GLG1, GLO1, GLS, GLS2, GLUD1, GLUL, GM2A, GNA13, GNG10, GNG13, GOLIM4, GOLM2, GOPC, GOT2, GPC4, GPCPD1, GPM6B, GPNMB, GPRC5B, GPSM2, GPX1, GPX4, GPX8, GRK6, GRPEL2, GSC, GSK3B, GSN, GSS, GSTA4, GSTP1, GTF2A2, GTF2F2, GTF2I, GTF3C1, GXYLT1, H2AX, H2AZ2, H3-3A, H3-5, HACD1, HACD2, HAS2, HBEGF, HCFC1, HDAC1, HDAC2, HDGFL3, HEPACAM2, HERC1, HERC2, HERPUD1, HES1, HEXIM1, HGF, HIBADH, HIC1, HIF1A, HIGD2A, HINT1, HIPK1, HIRIP3, HIVEP3, HK1, HK2, HMGB2, HMGCR, HMGCS1, HMGN2, HMOX1, HNRNPA1, HNRNPA2B1, HNRNPD, HNRNPDL, HNRNPF, HNRNPH1, HNRNPK, HNRNPM, HNRNPR, HNRNPU, HNRNPUL2, HOMER2, HOOK1, HOPX, HP1BP3, HRAS, HS6ST1, HSD11B1, HSDL2, HSP90AA1, HSPA14, HSPA1B, HSPA2, HSPA4L, HSPA5, HSPA9, HSPB1, HSPB8, HSPH1, HTATSF1, HTRA1, HUWE1, HYOU1, IAH1, ICA1, ICAM1, ID2, ID3, ID4, IDH1, IDH2, IDI1, IER3, IER5, IER5L, IFI30, IFITM2, IFNGR1, IFRD1, IGBP1, IGF2R, IGFBP2, IGFBP3, IGFBP5, IGFBP7, IGSF8, IL17B, IL4R, IL6R, IL6ST, ILF3, IMP3, IMPDH2, ING1, ING2, ING5, INHBB, INPP5F, INSIG1, INTS6, IQGAP1, IQGAP2, IRAG1, IRAK2, IRF1, IRF6, IRS2, IRX3, IRX4, IRX5, ISCA1, ITFG1, ITGA1, ITGA3, ITGA6, ITGA8, ITGB1, ITGB6, ITM2B, ITM2C, ITPKC, ITPR1, ITPR2, IVNS1ABP, JADE1, JAG1, JAG2, JAM2, JAM3, JMJD1C, JMJD6, JMY, JUN, JUNB, JUND, JUP, KANK1, KAT6A, KCNH1, KCNK1, KCNK5, KCNN4, KCNQ5, KCTD14, KDM4A, KDM5A, KDM5B, KHDRBS1, KIAA1217, KIDINS220, KIF13A, KIF13B, KIF5B, KIRREL1, KIT, KITLG, KLF10, KLF4, KLF5, KLF6, KLF7, KLHL13, KLHL21, KLHL22, KLHL23, KLHL29, KMT2A, KMT2E, KPNB1, KRAS, KRIT1, KRT14, KRT15, KRT17, KRT18, KRT19, KRT5, KRT8, KTN1, LALBA, LAMA1, LAMA5, LAMB1, LAMB2, LAMB3, LAMC1, LAMC2, LAMP1, LAMP2, LAPTM4A, LBP, LCN2, LCP1, LDHA, LDHB, LDLR, LDLRAD3, LDLRAD4, LEFTY1, LGALS3, LGALS7, LGALS9, LHFPL2, LHFPL6, LIF, LIFR, LIMA1, LIMS2, LIPA, LIPE, LIX1L, LMO1, LMO4, LMO7, LMOD1, LONRF3, LPAR1, LPAR6, LPCAT2, LPGAT1, LPIN2, LPL, LPP, LRATD1, LRP1, LRP6, LRRC59, LRRC8C, LRRC8D, LRRFIP1, LRRFIP2, LSM14A, LTBP2, LTBP3, LTBP4, LTBR, LTC4S, LUC7L2, LUC7L3, LUZP1, LY6E, LYN, LYSMD3, MACROH2A1, MAEA, MAFB, MAFF, MAGED2, MAGI1, MAGI2, MAGI3, MAGOH, MAL, MALSU1, MALT1, MAN1A1, MAN1A2, MAN2A1, MANF, MAP1B, MAP1LC3A, MAP2K2, MAP3K2, MAP3K20, MAP3K8, MAP4, MAP4K3, MAP4K4, MAP7, MAPK14, MAPK3, MAPK6, MAPKAP1, MAPKAPK2, MAPKAPK3, MAPRE1, MARCKS, MARVELD1, MAT2A, MATN2, MATR3, MAX, MBD3, MBNL2, MBP, MCEE, MCTP2, MDFIC, MDH1, MDH2, MDK, MDM2, ME1, MED13L, MEDAG, MEF2C, MESD, MET, METTL9, MFGE8, MGLL, MGP, MGST1, MGST3, MIA2, MIB1, MID1IP1, MID2, MIDEAS, MIDN, MIEN1, MIER1, MLF2, MLKL, MLLT3, MLLT6, MLPH, MME, MMP2, MNT, MOCS2, MPC2, MPDZ, MPRIP, MPST, MRFAP1, MRPS24, MRPS6, MSL1, MSMO1, MSN, MSRB1, MSRB3, MT-CYB, MT-ND1, MT-ND2, MT-ND3, MT-ND4, MT-ND4L, MT-ND5, MT-ND6, MT2A, MTCL1, MTCL2, MTFR2, MTHFD2, MTMR10, MTMR3, MTSS1, MTUS1, MUC15, MUSTN1, MYB, MYC, MYCBP2, MYD88, MYH10, MYH11, MYL12A, MYL12B, MYL6, MYL9, MYLIP, MYLK, MYO5B, MYO6, MYOF, N4BP1, NAA25, NABP1, NACC2, NAMPT, NAP1L1, NAP1L3, NAP1L4, NARS1, NASP, NAV2, NBL1, NCK1, NCOA1, NCOR2, NDFIP1, NDFIP2, NDRG1, NDUFA11, NDUFB11, NDUFB8, NDUFB9, NDUFS7, NDUFS8, NECTIN1, NECTIN2, NEDD4, NEDD9, NEK6, NENF, NEXN, NF1, NF2, NFAT5, NFE2L2, NFIA, NFIB, NFIL3, NFKBIA, NFKBIZ, NFYB, NGDN, NGEF, NHERF1, NIBAN1, NIBAN2, NID1, NINJ1, NIPA2, NIPBL, NKTR, NME3, NNAT, NOLC1, NOP14, NPC2, NPDC1, NPM1, NPTN, NPTXR, NR1D1, NR1I4, NR4A1, NR4A2, NRDC, NRG1, NRG2, NRIP1, NRP2, NRTN, NSD1, NSD3, NSMCE4A, NT5E, NTN1, NTRK3, NUCB2, NUCKS1, NUDT4, NUMA1, NUP153, NUP50, NUP54, NXF1, OASL, OAT, OAZ1, OCLN, ODAM, ODC1, OGFRL1, OGT, OLAH, OLFML2A, ORAI1, OSBPL1A, OSMR, OSTC, OSTM1, OVOL1, P2RY2, P3H3, P4HA1, P4HB, PABPC4, PAF1, PAIP1, PAIP2, PALM2AKAP2, PALS1, PAM, PANX1, PAPSS1, PAQR6, PARD3, PARD6B, PARD6G, PARP1, PARVA, PAWR, PBX3, PBXIP1, PC, PCBP2, PCDH18, PCDH7, PCDHA10, PCDHGC3, PCF11, PCLO, PCM1, PCMTD1, PCNA, PCP4, PDCD4, PDCD6IP, PDCL3, PDE4B, PDGFA, PDGFB, PDGFC, PDIA3, PDIA6, PDK4, PDLIM2, PDLIM3, PDLIM4, PDLIM7, PDP2, PDPN, PDS5B, PDZD2, PDZD8, PDZK1IP1, PDZRN3, PEBP1, PEG3, PELI1, PELO, PERP, PEX11A, PFKFB3, PFKP, PFN1, PGAM1, PGF, PGK1, PGM3, PGP, PGPEP1, PGRMC1, PGRMC2, PHACTR2, PHAX, PHB1, PHF1, PHF12, PHF14, PHF21A, PHIP, PHLDA1, PHLDA2, PHLDA3, PHLDB2, PHLPP1, PHYHD1, PIEZO1, PIK3C2A, PIK3CA, PIK3CB, PIK3R1, PIM1, PJA1, PJA2, PKD2, PKIB, PKN2, PKN3, PLA2R1, PLAAT3, PLAC8, PLAT, PLAUR, PLCE1, PLEC, PLEK2, PLEKHA3, PLEKHA4, PLEKHF1, PLEKHH2, PLEKHH3, PLET1, PLIN2, PLK2, PLK3, PLOD1, PLP2, PLPP1, PLPP2, PLPP3, PLS3, PLSCR1, PLTP, PLXDC2, PLXNB2, PMEPA1, PMP22, PNISR, PNKD, PNN, PODXL, POFUT2, POGLUT1, POGLUT3, POLR1F, POLR2A, POM121, POPDC2, POSTN, PPARD, PPDPF, PPFIBP1, PPIA, PPIC, PPIF, PPIG, PPIL4, PPM1G, PPM1L, PPP1CA, PPP1CC, PPP1R10, PPP1R12A, PPP1R12B, PPP1R12C, PPP1R14A, PPP1R15B, PPP1R18, PPP1R2, PPP2CB, PPP2R1B, PPP2R3A, PPP4R2, PPP4R3A, PRAG1, PRDM2, PRDX2, PRDX4, PRDX6, PREX2, PRICKLE2, PRKAR1A, PRKAR2B, PRKCA, PRLR, PRMT1, PRNP, PROCR, PROS1, PRP4K, PRPF38B, PRPF40A, PRPSAP1, PRR27, PRR7, PRRC2A, PRSS22, PRSS23, PRSS8, PSAT1, PSIP1, PSMA4, PSMA7, PSMB3, PSMC2, PSMD13, PSMD3, PSMD7, PSPH, PTEN, PTGDS, PTGES3, PTGES3L, PTGFRN, PTMS, PTN, PTPN1, PTPN11, PTPN12, PTPN13, PTPRD, PTPRF, PTPRG, PTPRM, PTPRZ1, PUF60, PUM1, PUM2, PURA, PURB, PVR, PWWP2A, PXDC1, PXN, PYCARD, QSOX1, RAB10, RAB11FIP1, RAB14, RAB17, RAB20, RAB21, RAB25, RAB27A, RAB32, RAB38, RAB3D, RAB5C, RAB5IF, RAB7B, RAB8B, RABEP1, RAC1, RAD23B, RAD50, RAI14, RAN, RANBP2, RAP2B, RAP2C, RAPGEF5, RASA1, RASAL2, RASEF, RASGRP3, RASL11A, RASSF1, RASSF3, RASSF4, RB1, RB1CC1, RBBP6, RBBP7, RBBP8, RBFOX2, RBM26, RBM27, RBM5, RBM8A, RBP1, RBPMS, RCAN1, RCL1, RCN2, RCN3, RCOR1, RDH10, RECQL, REEP3, REEP5, RELL1, RELN, RERE, REV3L, REXO2, RFLNB, RGCC, RGL3, RHEB, RHOBTB3, RHOC, RHOG, RHOJ, RHOQ, RHOT1, RHOV, RHPN2, RIC1, RIF1, RILPL1, RIPK1, RIPK4, RND1, RNF10, RNF144B, RNF187, RNF216, RNF7, RNH1, RNPS1, ROBO2, ROCK1, ROCK2, ROR2, RPH3AL, RPL10, RPL10A, RPL14, RPL17, RPL18A, RPL19, RPL22L1, RPL23, RPL23A, RPL24, RPL28, RPL35, RPL36, RPL41, RPL5, RPL6, RPL7, RPLP0, RPLP1, RPN1, RPP21, RPS12, RPS18, RPS19, RPS20, RPS28, RPS5, RPS6KA1, RPS6KA5, RPS8, RPSA, RRAGA, RRAS, RRBP1, RRS1, RSBN1, RSBN1L, RSF1, RSRC2, RSRP1, RTF1, RTN1, RTN3, RTN4, RUNX1, RYBP, S100A10, S100A11, S100A16, S100A6, SAFB, SAMD4A, SAP18, SAR1B, SASH1, SAT1, SBNO1, SCAF11, SCAF8, SCAMP1, SCAMP2, SCAND1, SCARA3, SCARA5, SCARB1, SCD5, SCG5, SCGB2A1, SCHIP1, SCNN1A, SCNN1B, SCNN1G, SCP2, SCPEP1, SDC2, SDHAF1, SEC11C, SELENOF, SEMA3C, SEMA5A, SEMA6D, SERPINB9, SERPINE1, SERPINE2, SERPING1, SERPINH1, SERTAD1, SERTAD2, SESN2, SESTD1, SETD2, SETD5, SF3B2, SFPQ, SFR1, SFRP1, SFRP2, SFT2D2, SGK1, SH3BGRL3, SH3D19, SH3GLB1, SH3RF1, SHROOM3, SIN3A, SIPA1L1, SIPA1L3, SKI, SKP1, SLBP, SLC12A2, SLC16A1, SLC1A1, SLC20A1, SLC25A17, SLC25A25, SLC25A4, SLC29A1, SLC2A1, SLC2A4, SLC30A4, SLC34A2, SLC35E4, SLC38A2, SLC39A10, SLC3A2, SLC41A1, SLC43A2, SLC45A3, SLC4A4, SLC50A1, SLC5A8, SLC6A14, SLC7A1, SLC7A11, SLC7A3, SLC7A5, SLC7A6OS, SLIT3, SLMAP, SLTM, SMAD7, SMAGP, SMAP1, SMARCA1, SMARCA2, SMARCA4, SMARCC1, SMARCD1, SMARCE1, SMC1A, SMC3, SMC4, SMC5, SMCHD1, SMCO4, SMIM22, SMIM3, SMNDC1, SMOX, SMS, SMTN, SMURF2, SNAI2, SNORC, SNRNP200, SNRNP70, SOBP, SOCS1, SOCS3, SOCS5, SOD1, SOD2, SON, SORBS1, SORT1, SOS1, SOSTDC1, SP3, SPARC, SPATS2, SPATS2L, SPECC1, SPEG, SPEN, SPHK1, SPINT2, SPOP, SPPL3, SPRED1, SPRY1, SQLE, SQOR, SQSTM1, SRC, SRCAP, SRF, SRGN, SRP14, SRPK2, SRPRA, SRPX, SRRM1, SRRM2, SRSF1, SRSF10, SRSF11, SRSF3, SRSF4, SRSF5, SRSF7, SS18, SSB, SSPN, ST14, ST3GAL4, ST6GALNAC2, ST6GALNAC6, STAC2, STAG1, STARD10, STAT3, STAT5A, STC2, STEAP4, STIM1, STIP1, STK11, STK39, STMN1, STOM, STON2, STRN3, STX16, SUB1, SUCO, SUMO1, SUPT5H, SUSD6, SUZ12, SVIL, SWAP70, SYAP1, SYF2, SYNCRIP, SYNJ2BP, SYNM, SYNPO2, SYS1, SYT12, TAB2, TACC1, TACC2, TAF10, TAF1D, TAF3, TAF4B, TAF7, TAGLN, TAGLN2, TALDO1, TANC1, TANK, TAOK3, TAP1, TAS1R2, TASP1, TAX1BP1, TAX1BP3, TBC1D15, TBC1D9, TBL1XR1, TBX3, TC2N, TCEA1, TCEAL9, TCERG1, TCF7L2, TEAD1, TEAD3, TENM2, TES, TF, TFAP2B, TFAP2C, TFRC, TGFB1I1, TGFB2, TGFB3, TGFBR3, TGIF1, TGM2, THRAP3, THRSP, THSD7A, TIAM1, TIFA, TIMM13, TIMP1, TIMP2, TIMP4, TINAGL1, TIPARP, TKT, TLE3, TLL1, TLN1, TLN2, TM4SF1, TM9SF3, TMA7, TMBIM1, TMCC3, TMED9, TMEM123, TMEM147, TMEM14C, TMEM150C, TMEM176A, TMEM176B, TMEM200C, TMEM254, TMEM38B, TMEM41A, TMEM47, TMEM63B, TMEM98, TMF1, TMPO, TMPRSS2, TMPRSS4, TMSB10, TMSB4X, TMTC3, TMTC4, TNFRSF11B, TNFRSF19, TNFRSF1A, TNFRSF21, TNFSF10, TNNT2, TNPO1, TNRC18, TNRC6A, TNRC6B, TNS1, TNS3, TOB1, TOMM20, TOPORS, TOX4, TP53, TP53INP2, TP63, TPBG, TPD52L1, TPM1, TPM2, TPM4, TPP2, TPR, TRA2A, TRA2B, TRAK1, TRAPPC10, TRAPPC6A, TRIB1, TRIB3, TRIL, TRIM25, TRIM44, TRIOBP, TRIP11, TRIP12, TRIR, TRMT10C, TRMT6, TRPC3, TRPM3, TRPM7, TRPS1, TSC22D1, TSC22D2, TSHZ2, TSPAN12, TSPAN2, TSPAN3, TSPAN6, TSPAN7, TSPO, TSPYL1, TSPYL2, TTC28, TUBA1A, TUBA1B, TUBB2A, TWIST1, TWSG1, TXN, TXNIP, TXNRD1, TYRO3, U2SURP, UACA, UBA52, UBAP2, UBASH3B, UBE2D1, UBE2E3, UBE2J2, UBE2K, UBE2M, UBE2Q2, UBE2S, UBE2V2, UBLCP1, UBN1, UBR2, UBR5, UBTF, UBXN4, UGDH, UGGT1, UGP2, UGT1A1, ULK2, UNC5B, UPF2, UPF3A, UPF3B, UPK1B, UQCR10, UQCRH, UQCRQ, URI1, USP1, USP14, USP32, USP34, USP36, USP37, USP38, USP46, USP47, USP54, USP6NL, USP7, USP9X, UTP3, UTRN, UVRAG, VASP, VAV3, VCAN, VCF1, VCL, VCPIP1, VDAC1, VDR, VEGFA, VEZF1, VIM, VMP1, VPS13C, VSIR, VTCN1, VWA1, WASL, WBP1L, WBP4, WDFY3, WDR55, WEE1, WFDC2, WIPF1, WLS, WNK1, WNT4, WNT5B, WNT6, WSB1, XDH, XPO1, XRN2, YAF2, YAP1, YBX1, YBX3, YPEL3, YTHDC1, YTHDF1, YTHDF2, YWHAB, YWHAG, YWHAQ, YWHAZ, YY1, ZBTB10, ZBTB20, ZBTB38, ZC3H11A, ZC3H12A, ZC3H13, ZC3H18, ZC3H7B, ZDHHC2, ZFAND2A, ZFAND5, ZFP36L1, ZFP36L2, ZFP91, ZFR, ZFX, ZMYND11, ZNF148, ZNF292, ZNF750, ZRANB2, ZWINT, ZZZ3
